Paper: PMC10632519
Source: Rummagene, which extracts columns of genes from supplementary tables. Genes are given as human symbols even where the study used another organism, and not in the table's order.

Column: 41467_2023_42327_MOESM7_ESM.xlsx-snvs-gene
Caption: landscape with the typical distribution of frequently mutated genes in early-stage lung adenocarcinomas (LUAD): 3**4**  Dataset 4
Genes (235): ACTG1, ADAMTS20, ADGRB3, ADGRL3, AFF3, AKAP9, AKT1, AMER1, APC, ARAF, ARID1A, ARID2, ASPSCR1, ASXL1, ATM, ATRX, AURKC, BAP1, BCL11A, BCL11B, BCL2, BCOR, BCORL1, BOD1L1, BRAF, BRCA2, BRINP3, BRIP1, CACNA1E, CARD11, CBL, CD79A, CDC73, CDH1, CDH11, CDH2, CDH20, CDH23, CDH5, CDKN1B, CHD4, CHD7, CHEK2, CILK1, COL1A1, CREBBP, CSF1R, CSMD3, CTCF, CTNNB1, CYP2C18, DCC, DDR2, DICER1, DNAH9, DNMT3A, DPYD, DROSHA, DST, EGFR, EMSY, EP300, EPHA3, EPHA5, EPHA7, EPHB1, EPHB4, EPHB6, ERBB3, ERBB4, EXT1, EZR, FANCA, FANCE, FBXW7, FGF23, FGF3, FGF6, FGFR3, FH, FLT1, FLT3, FLT4, FOXA2, FOXO3, FOXP1, FOXP4, FZR1, GABRA6, GRIN2A, GRM8, GUCY1A2, H1-3, H1-4, H2AC11, HNF1A, IDH1, IL21R, IL3, IL7R, INHBA, INPP4B, IRS2, ITGA10, ITGB2, ITGB3, KAT6A, KCNQ1, KDM6A, KDR, KEAP1, KIT, KMT2A, KMT2B, KMT2C, KMT2D, KNL1, KRAS, LRP1B, MALT1, MDM2, MDM4, MED12, MEN1, MET, MITF, MLH1, MPL, MRE11, MSH6, MTOR, MTRR, MUC1, MUTYH, MYC, MYD88, MYH11, MYH14, NF1, NF2, NFE2L2, NIN, NLRP1, NOTCH1, NOTCH2, NOTCH2NLA, NOTCH4, NSD1, NTHL1, NTRK1, NTRK3, NUP214, NUP93, NUP98, PALB2, PAX5, PBX1, PCDHAC1, PCDHAC2, PDE4DIP, PDGFRA, PDGFRB, PER1, PHF6, PHLPP2, PIK3CA, PIK3CB, PIK3CG, PIK3R1, PIM1, PKD1L2, PKHD1, PLCG1, PLCG2, POLE, POT1, PRDM16, PREX2, PTCH1, PTEN, PTPRD, PTPRT, RAD21, RAF1, RALGDS, RARA, RB1, RHOH, RICTOR, RNF213, RNF43, RPS6KA2, RUNX1, RUNX1T1, SAMD9, SETBP1, SETD2, SF3B1, SMAD4, SMARCA4, SOCS1, SOCS3, SOX9, SP140, SPEN, SPI1, SPTA1, SRSF2, SSX1, SSX7, STK11, SYNE1, TAF1L, TBX22, TCF3, TERT, TET1, TET2, TFE3, TLR4, TNFRSF1A, TNK2, TP53, TPR, TRIM24, TRRAP, TSC2, TSHR, UBR5, UGT1A1, UMODL1, VHL, WT1, ZNF521, ZSWIM4

Column: 41467_2023_42327_MOESM10_ESM.xlsx-Figure_2a-Hugo_Symbol
Caption: Source Data
Genes (217): ACTG1, ADAMTS20, ADGRB3, ADGRL3, AFF3, AKAP9, AKT1, AMER1, APC, ARAF, ARID1A, ARID2, ASPSCR1, ASXL1, ATM, ATRX, BAP1, BCL11A, BCL11B, BCL2, BCOR, BCORL1, BOD1L1, BRAF, BRCA2, BRINP3, BRIP1, CACNA1E, CARD11, CBL, CD79A, CDC73, CDH1, CDH11, CDH2, CDH20, CDH23, CDH5, CDKN1B, CHD4, CHD7, CHEK2, COL1A1, CREBBP, CSF1R, CSMD3, CTCF, CTNNB1, CYP2C18, DCC, DDR2, DICER1, DNAH9, DNMT3A, DPYD, DROSHA, DST, EGFR, EMSY, EP300, EPHA3, EPHA5, EPHA7, EPHB1, EPHB4, EPHB6, ERBB3, ERBB4, EXT1, FANCA, FANCE, FGF23, FGF3, FGFR3, FH, FLT1, FLT3, FLT4, FOXA2, FOXO3, FOXP1, FOXP4, FZR1, GABRA6, GRIN2A, GRM8, GUCY1A2, H1-3, H1-4, H2AC11, HNF1A, IDH1, IL21R, IL3, IL7R, INHBA, INPP4B, IRS2, ITGA10, ITGB2, ITGB3, KAT6A, KCNQ1, KDM6A, KDR, KEAP1, KIT, KMT2A, KMT2B, KMT2C, KMT2D, KNL1, KRAS, LRP1B, MALT1, MDM2, MDM4, MED12, MEN1, MET, MITF, MLH1, MRE11, MSH6, MTOR, MTRR, MUC1, MYC, MYD88, MYH11, MYH14, NF1, NF2, NFE2L2, NIN, NLRP1, NOTCH1, NOTCH2, NOTCH2NLA, NOTCH4, NSD1, NTHL1, NTRK1, NTRK3, NUP214, NUP93, NUP98, PALB2, PAX5, PBX1, PCDHAC1, PDE4DIP, PDGFRA, PER1, PHF6, PHLPP2, PIK3CA, PIK3CB, PIK3CG, PIK3R1, PKD1L2, PKHD1, PLCG2, POLE, POT1, PRDM16, PREX2, PTCH1, PTEN, PTPRD, PTPRT, RAD21, RAF1, RALGDS, RARA, RB1, RHOH, RICTOR, RNF213, RNF43, RPS6KA2, RUNX1, RUNX1T1, SAMD9, SETBP1, SETD2, SF3B1, SMAD4, SMARCA4, SOCS1, SOCS3, SP140, SPTA1, SRSF2, SSX1, SSX7, STK11, SYNE1, TAF1L, TBX22, TERT, TET1, TET2, TFE3, TLR4, TNFRSF1A, TNK2, TP53, TRIM24, TRRAP, TSC2, TSHR, UBR5, UGT1A1, UMODL1, WT1, ZNF521
